Paper: PMC3772469
Source: Rummagene, which extracts columns of genes from supplementary tables. Genes are given as human symbols even where the study used another organism, and not in the table's order.

Column: e-69-o1035.pdf-1-Unnamed_0
Genes (14): C4A H1-0 RLN2 HMX1 C12orf57 C7 C3 SUPT20H C5 C2 HM13 C9 HSPB8 C6
